Source: Rummagene, which extracts columns of genes from supplementary tables. Genes are given as human symbols even where the study used another organism, and not in the table's order.

Genes (20): SERPINA3, S100P, CHAD, NPTX2, VNN1, PCK1, IFITM3, SPINK4, PLA2G2A, CSF2RB, OLFM4, HYOU1, COL4A2, CD19, NMI, CLDN8, C4BPB, DMBT1, COL6A3, PLAAT4
Column: 41598_2022_Article_14048.nxml--LASSO
Caption: the lowest value among the four MLs (Table 1). Moreover, we calculated the top **2**  The top 20 weighted genes selected from different machine-learningsGenesOLFM4C4BPBNMIHLA-DMAVNN1DEFA5S100PPRDX1CLDN8REG3AIRF9HYOU1CXCL1NPTX2CD55RARRES3ISG20CD19HLA-DRASELL

Genes (20): SWAP70, DUSP10, REG3A, TRIM22, LRRN2, CHI3L2, C4BPA, PYY, ATP2C2, ADRA2A, CNTNAP2, STAT3, ZNF143, OAZ1, ALOX5, ZNF189, BIRC3, ME1, RIPK2, GPR161
Column: 41598_2022_Article_14048.nxml--GBM

Genes (20): HLA-DMA, DEFA5, VNN1, OLFM4, PRDX1, C4BPB, CHAD, REG3A, PCK1, HYOU1, NPTX2, S100P, PLAAT4, DEFA6, HLA-DRA, CD19, NMI, VOPP1, CXCL1, CLDN8
Column: 41598_2022_Article_14048.nxml--NN

Genes (20): ISG20, CLDN8, OLFM4, LCN2, TIMP1, S100P, HLA-DMA, S100A8, IFITM1, C4BPB, LYN, PLAAT4, GNA15, PRDX1, DMBT1, CXCL1, MAP2K1, STAT3, CD55, NMI
Column: 41598_2022_Article_14048.nxml--Unnamed_6

Genes (20): FTL, IFITM1, DEFA6, HSPA5, CXCL9, C4BPB, SDCBP, CD55, TUBB2A, AQP8, ISG20, CTSK, TRIM22, ASS1, SERPINA3, ADM, REG1B, TIMP1, PCBP1, CCL19
Column: 41598_2022_Article_14048.nxml--Unnamed_8

Genes (20): S100P, CXCL1, CLDN8, CD19, SELL, HYOU1, NMI, C4BPB, IRF9, HLA-DRA, REG3A, PLAAT4, CD55, NPTX2, OLFM4, PRDX1, DEFA5, HLA-DMA, VNN1, ISG20
Column: 41598_2022_Article_14048.nxml--Unnamed_10

Paper: PMC9200771
